Paper: PMC11987454
Source: Rummagene, which extracts columns of genes from supplementary tables. Genes are given as human symbols even where the study used another organism, and not in the table's order.

Column: 12903_2025_Article_5944.nxml-Table_1-Group
Genes (5): PRB3, GPANK1, C6orf47, BAG6, CLIC1
